Paper: PMC8782994
Source: Rummagene, which extracts columns of genes from supplementary tables. Genes are given as human symbols even where the study used another organism, and not in the table's order.

Column: 43044_2022_Article_240.nxml--Gene
Caption: exons, and the expression of genes in different locations results in distinct SNP (Table **2**)  Significant genes associated with CardiomyopathiesMYH7TNNT2MYBPC3TNNI3TPM1LMNAPKP2DSC2DSG2DSPJUPTTN
Genes (12): DSC2, DSG2, DSP, JUP, LMNA, MYBPC3, MYH7, PKP2, TNNI3, TNNT2, TPM1, TTN
